Paper: PMC11141914
Source: Rummagene, which extracts columns of genes from supplementary tables. Genes are given as human symbols even where the study used another organism, and not in the table's order.

Column: jciinsight-9-169213-s217.xlsx-1B-Probe_Name
Genes (32): CYCS BCL2L1 COL1A1 WNT5B FAF1 DNAJC15 CASP10 CASP7 MET MST1 CASP8 CFLAR DIABLO SLC25A46 HTRA2 CASP3 APAF1 BCL2L11 COL3A1 PPARA BID PPIF BBC3 WNT5A CASP9 ATP5F1B CASP2 UCP2 PARP1 TSPO CASP6 SLC25A5
